Gene lists read by software from the paper's tables and supplementary files (Rummagene). Names were converted to human gene symbols, whatever the organism studied; row order is not kept.

Genes (17): CCL2, CCR7, CD163, CD19, CD79A, CEACAM8, HLA-DPA1, HLA-DPB1, HLA-DQB1, HLA-DRA, IRF5, ITGAM, ITGAX, MS4A4A, NRP1, PTGS2, VSIG4
Column: jtd-14-09-3488.nxml--Gene_markers
Caption: CD163, MS4A4A, IL10, ITGAM, PTGS2, HLA-DRA, IRF5, HLA-DPA1, CD68, NRP1, and CCL2 (Figure 6, **Table 3**)  Correlation analysis between PGM2 and related genes and markers of immune cells via TIMERP valueCD19CD79ACCL20.3630.271IRF5PTGS2CD163VSIG4MS4A4ACEACAM8ITGAMCCR7HLA-DPB1HLA-DQB1HLA-DRAHLA-DPA1CD1cNRP1ITGAX

Paper: PMC9562504
